Gene lists read by software from the paper's tables and supplementary files (Rummagene). Names were converted to human gene symbols, whatever the organism studied; row order is not kept.

Genes (89): A2M ACAN AGRN AKAP12 APOA2 APOA4 APOB APOC4 APOD APOF APP C1R C4B C5 C9 CALR CAPZA1 CD248 CHGA CLEC11A CSPG4 EPB41 F10 F9 FBLN1 FGB FGG FN1 GNAS GNB1 H4C1 HBA1 HBG1 HBG2 HEG1 HNRNPU HP HPR HPX HSP90AA1 HSP90AB1 HSP90B1 HSPB1 HSPG2 ITIH3 ITIH4 KIF20B KNG1 LBP LTBP1 MYH9 NAP1L1 NASP NID2 NRP1 NRP2 PDGFRB PDIA3 PDIA4 PLXDC1 PRG4 PROS1 RAN SAA1 SAA2 SERPINA10 SERPINA3 SERPINC1 SERPINF2 SERPING1 SH3BGRL3 SHBG SLC4A1 SNCA SPARC SPP1 SPP2 ST8SIA4 TF THBS4 TNC TPM4 TTR VASN VGF VTN YWHAE YWHAG YWHAH
Column: cells-12-02516.nxml--Gene_Name
Caption: 46 downregulated Exo-prots in the HR-NB patients identified in both datasets is reported in **Table 6**  Relative expression of the commonly regulated Exo-prots between the HR-NB and LR-NB patients in the RF and QRILC datasetsMYH9C1RHBG1HBG2HBA1SLC4A1GNASSPP2NID2FN1HSPB1FBLN1SPARCAPODVASNCAPZA1SERPINC1APOA4CLEC11AHSPG2HPXLTBP1RANNRP1TFSH3BGRL3CSPG4PDGFRBSPP1VGFGNB1THBS4A2MHEG1ACANSNCASHBGTNCAPPPLXDC1EPB41AGRNVTNKNG1TTRCD248ST8SIA4APOA2PDIA3PROS1HPRHSP90B1C4BF10YWHAHFGBNRP2ITIH3IGKCF9ITIH4PRG4SERPING1SERPINA10YWHAESERPINF2AKAP12FGGNAP1L1IGHA1SERPINA3NASPYWHAGAPOBAPOFC5PDIA4CALRAPOC4HNRNPUIGHMSAA2CHGAHPHSP90AB1TPM4SAA1C9LBPHSP90AA1KIF20BHIST1H4A

Paper: PMC10649754
